Paper: PMC12184344
Gene lists read by software from the paper's tables and supplementary files (Rummagene). Names were converted to human gene symbols, whatever the organism studied; row order is not kept.

Column: jitc-13-6-s004.pdf-0-Gene
Genes (5): SPOP, TP53, IL6ST, CPEB2, QKI
